Paper: PMC5451425
Gene lists read by software from the paper's tables and supplementary files (Rummagene). Names were converted to human gene symbols, whatever the organism studied; row order is not kept.

Column: 41598_2017_Article_2352.nxml--CD
Caption: SN-cells. We used flow cytometry to identify surface expression of HSPC related integrins (CD29, CD4**1**)  Integrins described as HSPC relatedITGA4ITGA5ITGA6ITGAIIbITGAVITGB1ITGB3
Genes (6): ITGB1, ITGA2B, ITGA5, ITGB3, ITGAV, ITGA6

Column: 41598_2017_Article_2352.nxml--Gene_Name
Caption: SN-cells. We used flow cytometry to identify surface expression of HSPC related integrins (CD29, CD4**1**)  Integrins described as HSPC relatedITGA4ITGA5ITGA6ITGAIIbITGAVITGB1ITGB3
Genes (6): ITGB1, ITGB3, ITGAV, ITGA4, ITGA6, ITGA5
